Gene lists read by software from the paper's tables and supplementary files (Rummagene). Names were converted to human gene symbols, whatever the organism studied; row order is not kept.

Genes (47): BCHE, CACNG5, SLC22A1, VKORC1, CACNA1A, IRF2BPL, RNF40, PLXNA1, RET, ZFYVE26, PCDHGB1, TNR, VRK1, ANGPTL6, AARS1, ATXN3, HTT, PARK7, KCNK18, MTHFR, EIF4G1, STUB1, PMM2, FBLN2, POLR1C, CNTN2, PPM1K, PRKCH, CACNA1H, DNAJB2, NOP56, KCNC3, BCKDHA, ACE, SMPD1, SCN4A, PIK3R5, DNAJC13, TRPV4, ADAMTSL4, COL3A1, LAMB1, VWA3B, TNK2, BRF1, CLSTN1, POLG
Column: Table1.xlsx-S_table1-Unnamed_3

Genes (13): LAMA5, COL28A1, PPP3CB, SLC23A2, DOCK6, ASIC4, COL18A1, SPTBN4, FBN2, ABCB1, GRIN3B, RB1, CRB2
Column: Table1.xlsx-S_Tab2_enrichment_results_whole-Unnamed_8

Genes (16): MYH7B, LRP1, DENND1B, COL18A1, STEAP3, CNTNAP1, GRIN3B, SLC26A1, LAMA1, RFX6, COL15A1, ATP8A1, COL16A1, SPTBN4, CALHM2, LAMA5
Column: Table1.xlsx-S_Tab2_enrichment_results_whole-Unnamed_9

Genes (16): MYH3, COL15A1, TRPC6, ITGA1, COL14A1, LAMB3, ADAM17, PLA2G6, LAMA1, ATP8B2, CALHM2, ANGPTL7, LRP1, DOCK4, PTPRU, COL16A1
Column: Table1.xlsx-S_Tab2_enrichment_results_whole-Unnamed_10

Genes (15): CFTR, COL14A1, P2RX1, LAMA1, COL16A1, ADAMTSL5, ITGB4, RDX, LRRK2, COL12A1, TRPC6, TRIO, PCDHGB4, ATP8B1, LAMA3
Column: Table1.xlsx-S_Tab2_enrichment_results_whole-Unnamed_11

Genes (19): COL14A1, TMPRSS6, LAMA1, P2RX1, ATP11C, COL27A1, COL23A1, FOXM1, LRRK2, HLA-DRB1, SLC22A1, TRPV4, LAMB3, LAMC2, TIE1, NCF1, MFAP1, ITGA1, COL12A1
Column: Table1.xlsx-S_Tab2_enrichment_results_whole-Unnamed_12

Genes (19): BAIAP3, COL11A1, LAMC1, PKD2, TRPV4, LPO, P3H2, ANK2, UCP2, TNK2, ITGB2, LAMB1, TMPRSS6, PCOLCE2, DOCK8, COL14A1, ITGA1, ATP10A, NCF2
Column: Table1.xlsx-S_Tab2_enrichment_results_whole-Unnamed_13

Genes (17): COL25A1, LAMC2, LAMB3, COL14A1, ADAMTSL4, NOD1, ZNF469, LAMB1, FAM13A, MYO18B, DOCK8, ATP11A, COL12A1, LAMC1, TRPM4, DLL1, PIEZO2
Column: Table1.xlsx-S_Tab2_enrichment_results_whole-Unnamed_14

Genes (17): HMMR, LAMC1, MYH13, TNN, NOD2, ARHGAP1, CYTH3, COL12A1, COL25A1, TMPRSS6, PKD2, COL11A1, FAM13A, LAMC2, CEL, FURIN, COL14A1
Column: Table1.xlsx-S_Tab2_enrichment_results_whole-Unnamed_15

Genes (17): COL23A1, ANK1, COL12A1, PKD1, COL11A1, WDR41, SLC39A2, ITGAL, MYO18A, PDLIM3, ABCB11, ITGB4, NPNT, COL10A1, LAMC1, NID1, ARHGAP1
Column: Table1.xlsx-S_Tab2_enrichment_results_whole-Unnamed_16

Genes (15): COL12A1, GJA4, PKD1, NID1, MYH4, COL23A1, NID2, AP2A2, TIMP3, TRPM6, ARHGAP5, HSPG2, FURIN, COL25A1, CAPN9
Column: Table1.xlsx-S_Tab2_enrichment_results_whole-Unnamed_17

Genes (17): SYDE1, TRPM6, FRAS1, LAMC2, HSPG2, COL11A1, CNOT12, COL19A1, RUNX1, RCBTB2, COL23A1, TNR, SPTB, KCNK3, SH3PXD2A, NKD2, NID2
Column: Table1.xlsx-S_Tab2_enrichment_results_whole-Unnamed_18

Genes (15): TNN, NID2, DSTYK, USH2A, MMP10, DLG1, COL12A1, FURIN, COL19A1, NPHP4, SH3PXD2A, CCN2, SYDE1, COL3A1, P3H2
Column: Table1.xlsx-S_Tab2_enrichment_results_whole-Unnamed_19

Genes (14): COL23A1, ADAMTSL4, CCDC80, COL5A2, LAMB1, COL19A1, C1QBP, ALCAM, RGS2, KDR, SV2A, ITGAV, ATP7B, HMCN1
Column: Table1.xlsx-S_Tab2_enrichment_results_whole-Unnamed_20

Genes (13): SH3PXD2B, ERBB3, FRAS1, PLCE1, WDR6, COL10A1, POSTN, COL3A1, TNR, LAMC1, P3H2, STX3, KCNQ3
Column: Table1.xlsx-S_Tab2_enrichment_results_whole-Unnamed_21

Genes (12): SLC16A8, ITGAV, P4HA2, CYP1B1, ARHGEF40, PXDN, COL6A6, KIRREL1, COL27A1, LAMC2, NID1, NUMB
Column: Table1.xlsx-S_Tab2_enrichment_results_whole-Unnamed_22

Genes (12): COL10A1, COL5A2, STX2, COL25A1, CNTN2, PLEKHG3, HSPG2, HMCN1, ITGB7, CADM4, COL19A1, LBR
Column: Table1.xlsx-S_Tab2_enrichment_results_whole-Unnamed_23

Genes (13): COL3A1, KIRREL2, FREM3, COL27A1, PLEKHG3, UNC45A, NRCAM, HMCN1, COL23A1, RHBG, MMP10, COL6A6, COL10A1
Column: Table1.xlsx-S_Tab2_enrichment_results_whole-Unnamed_24

Genes (11): P3H2, COL28A1, SLC19A1, COL19A1, P4HA2, CD36, ITGAV, COL6A6, RDX, PLEKHG4, COL25A1
Column: Table1.xlsx-S_Tab2_enrichment_results_whole-Unnamed_25

Genes (10): NRG1, SCN4A, ITGA9, COL23A1, ADAM17, POSTN, PXDN, ANK2, RALGAPA1, SHROOM3
Column: Table1.xlsx-S_Tab2_enrichment_results_whole-Unnamed_26

Genes (10): TGFB2, CAPN9, ITGA9, ANK1, NPNT, ITGA1, TPM3, DIS3, COL5A2, LSR
Column: Table1.xlsx-S_Tab2_enrichment_results_whole-Unnamed_27

Genes (9): SHROOM4, COL10A1, NCOA3, DENND2B, CAPN12, AJAP1, HSPG2, P3H2, COL27A1
Column: Table1.xlsx-S_Tab2_enrichment_results_whole-Unnamed_28

Genes (9): DENND2A, HSPG2, COL23A1, PLEKHG6, ADAM15, CCDC80, AJAP1, COL6A6, MYO1D
Column: Table1.xlsx-S_Tab2_enrichment_results_whole-Unnamed_29

Genes (9): SPOCK3, PLEC, ADAM17, MMP10, ANGPTL7, SLC4A7, PLEKHG6, SPINK5, ARAP3
Column: Table1.xlsx-S_Tab2_enrichment_results_whole-Unnamed_30

Genes (7): FRS3, NPNT, FRMD5, TBC1D8, DLG1, ADAM17, MMRN1
Column: Table1.xlsx-S_Tab2_enrichment_results_whole-Unnamed_31

Genes (7): MMP10, ADAM15, ILF3, ANGPTL6, TSC2, RHOD, SLC4A9
Column: Table1.xlsx-S_Tab2_enrichment_results_whole-Unnamed_32

Genes (7): ARAP3, COL3A1, ITGAD, CKAP4, PXDN, DLG1, NUMB
Column: Table1.xlsx-S_Tab2_enrichment_results_whole-Unnamed_33

Genes (7): SENP1, CCDC80, TBC1D2B, VANGL2, COL6A6, PXDN, TEK
Column: Table1.xlsx-S_Tab2_enrichment_results_whole-Unnamed_34

Genes (7): FOLR1, COL6A6, RHOD, DLG2, ADAM15, ZP1, ARHGAP10
Column: Table1.xlsx-S_Tab2_enrichment_results_whole-Unnamed_35

Genes (6): COL5A2, RUNDC3A, SAPCD2, FREM3, ITGA9, OBSCN
Column: Table1.xlsx-S_Tab2_enrichment_results_whole-Unnamed_36

Genes (6): GJB3, BCR, MATN2, PXDN, PLEC, PEAK1
Column: Table1.xlsx-S_Tab2_enrichment_results_whole-Unnamed_37

Genes (5): RECK, TBC1D2, TRPV4, FBN2, ARHGEF3
Column: Table1.xlsx-S_Tab2_enrichment_results_whole-Unnamed_38

Genes (6): LAMA5, ADGRB1, ITIH5, OBSCN, MATN2, PHIP
Column: Table1.xlsx-S_Tab2_enrichment_results_whole-Unnamed_39

Genes (5): RALGAPB, FAT1, COL15A1, ARHGEF1, LAMA5
Column: Table1.xlsx-S_Tab2_enrichment_results_whole-Unnamed_40

Genes (5): DOCK2, PCOLCE2, COL15A1, ADGRB3, ZYX
Column: Table1.xlsx-S_Tab2_enrichment_results_whole-Unnamed_41

Genes (5): LAMA1, ARHGEF3, FAT2, TMPRSS6, SOS2
Column: Table1.xlsx-S_Tab2_enrichment_results_whole-Unnamed_42

Genes (5): CFTR, COL11A1, PGAM5, DCHS1, LAMA1
Column: Table1.xlsx-S_Tab2_enrichment_results_whole-Unnamed_43

Genes (5): COL11A1, MTMR1, ARHGEF1, FGL1, PKN2
Column: Table1.xlsx-S_Tab2_enrichment_results_whole-Unnamed_44

Genes (5): ESAM, FURIN, LAMA3, RAPGEF5, GRB7
Column: Table1.xlsx-S_Tab2_enrichment_results_whole-Unnamed_45

Genes (5): DOCK2, VSIG10L2, NID1, ROCK2, LTBP3
Column: Table1.xlsx-S_Tab2_enrichment_results_whole-Unnamed_46

Genes (5): NID1, FBLN2, IQGAP1, SOS2, CDH15
Column: Table1.xlsx-S_Tab2_enrichment_results_whole-Unnamed_47

Genes (5): IQGAP2, FBLN2, LLGL2, TEK, NID2
Column: Table1.xlsx-S_Tab2_enrichment_results_whole-Unnamed_48

Genes (5): RABGAP1, IQGAP3, NID2, LLGL2, COL19A1
Column: Table1.xlsx-S_Tab2_enrichment_results_whole-Unnamed_49

Genes (22): H6PD, SI, COL27A1, ABCB1, PHYH, ACADL, SCN4A, AMY2B, STEAP3, PANK3, SLC7A4, CA5A, ACOXL, NDST3, SLC26A1, SLC22A16, GAA, CHRNG, LRP1, SLC6A20, ABCA1, ABCC2
Column: Table1.xlsx-S_Tab3_enrichment_results_REVEL-Unnamed_8

Genes (24): H6PD, ABCC2, SLC6A20, ACADM, KCNJ13, TPM3, CA13, P4HA2, MMRN1, ACADL, LRP1, HS6ST1, SLC19A1, STEAP3, SLC26A8, ABCB1, CACNA1H, SLC31A2, PYGM, BRF1, GAA, SLC22A1, SI, SLC26A1
Column: Table1.xlsx-S_Tab3_enrichment_results_REVEL-Unnamed_9

Genes (22): GANC, SLC26A1, SLC7A3, LRP1, RUNX1, SLC22A1, ABHD3, MAN2B2, SLC26A8, CFTR, SLC19A1, GAA, SLC25A21, ABCC2, ANO2, MYH13, ADAMTSL4, CACNG5, COL23A1, HKDC1, SLC12A7, SLC6A20
Column: Table1.xlsx-S_Tab3_enrichment_results_REVEL-Unnamed_10

Genes (21): SLC19A1, ABCB1, ANO2, COL10A1, MAN2B2, HKDC1, ABCA12, PMM2, NR0B2, SCN4A, ACADM, LPO, COL23A1, GANC, ADAMTSL4, SLC7A3, ATP13A1, SMPD1, GLDC, CFTR, SLC22A1
Column: Table1.xlsx-S_Tab3_enrichment_results_REVEL-Unnamed_11

Genes (14): ACSM5, COL10A1, GAA, SLC26A8, MYH4, CFTR, ABCC2, ABHD3, ABCA13, PYGM, SLC6A20, CYP4V2, COL6A6, PKD1
Column: Table1.xlsx-S_Tab3_enrichment_results_REVEL-Unnamed_12

Genes (11): TSC2, ZP1, COL6A6, ACSM5, SLC6A20, AK2, CFTR, ATP13A1, CACNA1H, GANC, SLC19A1
Column: Table1.xlsx-S_Tab3_enrichment_results_REVEL-Unnamed_13

Genes (5): SLC22A1, COL6A6, ACSM5, SLC7A3, PKD1
Column: Table1.xlsx-S_Tab3_enrichment_results_REVEL-Unnamed_14

Genes (6): MLPH, CCDC66, ADAM17, ZYX, ZDHHC13, COL15A1
Column: Table1.xlsx-S_Tab3_enrichment_results_REVEL-Unnamed_41

Genes (5): DNAJC13, BIN2, LAMA1, FAT2, PEAK1
Column: Table1.xlsx-S_Tab3_enrichment_results_REVEL-Unnamed_42

Genes (5): COL11A1, TRPV4, DCHS1, PEAK1, IRAK4
Column: Table1.xlsx-S_Tab3_enrichment_results_REVEL-Unnamed_43

Genes (5): FGL1, PKN2, ADGRB1, MYO15A, RHOD
Column: Table1.xlsx-S_Tab3_enrichment_results_REVEL-Unnamed_44

Genes (5): FAT1, TRPV4, LAMA3, IGF2R, ESAM
Column: Table1.xlsx-S_Tab3_enrichment_results_REVEL-Unnamed_45

Genes (5): VSIG10L2, CROCC, NID1, SGSM1, ZYX
Column: Table1.xlsx-S_Tab3_enrichment_results_REVEL-Unnamed_46

Genes (5): CDH15, FBLN2, ZYX, SMO, NUMB
Column: Table1.xlsx-S_Tab3_enrichment_results_REVEL-Unnamed_47

Genes (5): NID2, ABHD17A, FSCN3, TEK, PI4KA
Column: Table1.xlsx-S_Tab3_enrichment_results_REVEL-Unnamed_48

Genes (5): CSPG4, TEK, COL19A1, P2RX1, LLGL2
Column: Table1.xlsx-S_Tab3_enrichment_results_REVEL-Unnamed_49

Genes (1633): NKX2-2, TMEM41A, OTP, PPP1R21, PIBF1, KRT37, TAF1B, SLC26A1, TRPM6, CRACR2A, CLEC18B, CLDN6, NOMO1, UACA, KDELR3, PLXNA1, LNP1, RBM25, PAN3, FBXO9, FAM111A, SCLT1, DEFB119, PROP1, ZSCAN30, FCRL3, RIPOR1, ADGRL2, PPP3CB, LTN1, CPZ, TTYH3, AFDN, DOCK8, AFAP1L1, LRP2, RANBP17, MYL3, TMEM63B, CHPF2, OR4D1, ACAA2, CNTNAP1, SHROOM4, SLC39A2, VPS13C, SLC22A31, ZNF264, HMGB4, OVCA2, NTF3, MMP10, DOCK4, TBC1D2, JPH2, GTF3C1, NAALADL1, NMBR, KCNK3, PHLDA1, PLXNB1, KCNK6, NBEA, DAB1, SHROOM3, SERINC5, SLC25A47, BTBD1, PGK2, STN1, CYTH3, TEK, PCOLCE2, SOS2, MC5R, OR10H1, ADAM15, RGS2, BLOC1S3, VSIG10L2, FOLR1, MYH13, ZNF677, TNS1, ZNF628, HYDIN, PIEZO2, PHYH, ZDHHC13, YBEY, ANAPC4, ATAD2, PLEKHS1, P4HA2, PPL, CLSTN1, MROH7, UQCC6, MYG1, CNGA3, ACP7, CEP250, HTT, KLHL25, GRIK2, POSTN, SLC16A8, OTOF, MINK1, ZFP1, CLASP2, LRRC9, ACTBL2, GBA2, ANKAR, PLA2G10, CASZ1, INTS7, URB1, TSTD2, UCHL3, SPEF2, OR1J1, STK11IP, BTBD9, GTSF1L, IL17D, NPBWR1, KLHL17, KIAA1217, IQGAP1, SLC31A2, ESRRA, IGSF8, CCDC138, DNAJB2, PNPLA7, AGL, POU3F1, GRIN2C, VSIG10L, ZNFX1, ATP13A3, FANCC, PIGZ, IRF2BPL, CDC40, DLL1, SDR16C5, FFAR4, CRYBG2, ANKMY1, SLC45A3, CYP24A1, PGBDF, GZMH, CBLB, GOLGA8M, CRYBG3, LMOD1, IGSF22, TNN, AHDC1, GANC, SPECC1, OGDH, WDR41, PAPSS2, SLC34A3, DEDD, PODNL1, DCAF8L2, THAP10, CFHR5, FER, RB1, HABP2, CHRNG, BRCA2, DDX59, ESS2, STON2, CCR4, SHISA5, ATP8A1, PKN2, LRP1B, ATP13A1, LRP1, MECR, GPA33, ABHD11, OR51G1, SLC5A8, SBK2, RNPEPL1, RAB38, VNN2, SBNO2, COL3A1, IQUB, GAB2, TRIM33, SLC4A9, OBSL1, LRRN4, ZBTB6, DHRS4, LRRK2, CCDC47, SAPCD2, FHOD1, TSKU, LZTS2, GRIPAP1, MCM6, MYLK2, SLITRK1, KLHL35, ZNF282, TMEM125, OR13C3, ODF2, SYT10, CNGA4, RGS17, FAT2, VPS13A, DHX8, MCHR1, CAMSAP1, DNAI1, SNAPC5, TGFBRAP1, KCNK10, NOP56, GLI1, SPHK1, ASIC4, MANEAL, ANKRD45, KRT12, ZP1, EIF2A, CDCA7L, MATN2, OXSR1, CDH23, CEL, DBI, ABCB1, FHDC1, COL16A1, HYAL4, ARRDC1, FBXO27, TMTC1, KCNK16, PALM, CCDC39, SV2A, LRRK1, UBE2O, FRRS1, CSNK2A3, ZGPAT, HCN4, AUTS2, OR2T3, DTNB, CFHR2, CATSPERT, UTP4, CCDC137, TRIM58, ATP4B, PRXL2C, WWC1, POTEA, NPHP4, WWC3, NXPE2, DMXL1, RABGAP1, MTCH1, COL11A1, SAAL1, TIPRL, MTCL1, FRS3, CEMIP, RDX, CELSR2, TMEM54, OPLAH, SIRPB1, GABPB1, RAB36, PDZRN4, TMEM209, A2M, BOK, HIPK2, TRIM40, ZNF280A, ARHGEF39, IQGAP2, ADGRB3, LBR, ZNF76, LSR, SPAG1, LIN52, RHOBTB2, ITGA9, AHR, TBC1D13, OR2G2, MMP25, ECI2, KLK14, EHMT1, OR4K1, ABCA2, AARD, MYO18A, DCST2, SDK2, ADAMTSL5, CUL7, INTS1, TRIO, FSCN3, UTRN, CCZ1B, CERS2, PCDH12, ZBTB24, TPTE, SDAD1, CSPG4, SLC12A8, ENTPD2, OR4L1, PDE4A, DNAH14, XIRP2, APMAP, TTC39A, ANPEP, RFX4, ABTB3, SERPINI1, NADSYN1, TROAP, SH3PXD2B, BLM, FRMD5, NUP160, NCAPH2, CNTN2, RAD51AP2, RNF217, CWC25, DNAH8, VWA5B2, RCBTB2, MAP4K3, SCLY, CRELD2, PPFIBP2, ZBTB39, ZCCHC4, HPGDS, CUL9, OC90, FCRL6, ZNF142, SLC9A4, FUOM, GTF2IRD2, SCML4, CROCC, LPAR1, CAND1, TMEM129, ARHGAP5, PLEKHG4, AGPAT5, COL28A1, ATP8B2, EVX1, PCDHGB1, ACTR5, WLS, PMFBP1, BTNL2, OR2T27, DZIP1, PPEF2, CCDC116, ITGB7, FAM227B, ADSS1, TRPV4, PABPC1, PRRC2B, VWA3B, RAB40AL, DNAH3, BIN2, CARNS1, EML6, LYST, IGSF3, TMF1, LAMC1, FAT4, CACNA2D4, ABCA1, VPS35L, GJA4, ABHD3, ZFYVE26, HMGXB3, PALM2AKAP2, RPS15, ITGA1, CASKIN1, RAD50, NTS, CDH15, PLSCR5, ALCAM, COL10A1, TXLNA, YIPF3, EFR3A, NBN, TRIM42, ETFBKMT, KCNQ5, LGI2, SOX17, PLIN1, PDPR, ANGPTL6, TYK2, OR1S1, PRR12, CDH19, RPS6KB1, TBC1D17, HSPG2, CYP2A13, APH1A, FURIN, SCAF11, SLC15A4, SPINK5, SLC10A2, SEC24C, PRKCH, KATNIP, C10orf62, EXOC3L1, NCF2, LAMA1, MAP2, CCDC107, KCNJ13, FLNB, TAS2R40, TNK2, UGT3A2, RAPGEF5, CSRNP2, GRB7, PROSER2, ZNF581, ZNF844, SLC7A4, CBFA2T3, LPO, TTC36, ZNF469, PRKAG1, SEPTIN9, FGF11, TANC1, ANKFN1, PKD1, LLGL2, ZFR2, LRRCC1, RHBDF1, PTPN14, IPO4, GPER1, PDX1, GSE1, NICOL1, CDCP1, E2F8, KCNK18, DPP4, PHACTR4, TMEM132E, MAP3K15, PTPRU, SHF, TRMT5, EEFSEC, OR4S1, DNAH7, ZNF862, SDR42E1, RABEPK, ACOX1, SLC22A15, ARPP21, SLC35G6, KRT80, IRAK2, SASH1, TXNDC11, DZANK1, FOXK1, KCNQ3, PYGB, CAPN9, FGF22, IQGAP3, PGBD5, SLCO1B1, COL19A1, NTSR2, ECT2L, IHH, VANGL1, MME, ZFYVE28, SLC17A3, USH2A, SEC14L4, ARL17A, SLC4A7, DMXL2, ATP6V1C1, TECPR2, SETD1A, SLC9B1, ZNF516, HNRNPM, GBGT1, TRIM72, SUZ12, KTN1, NAA38, LAMC2, RGS12, ZNF124, WNK1, IMMP1L, DHX58, COL15A1, DLG2, CFAP46, STRBP, PCDHGB4, R3HDM1, PCDHA9, MYO15A, AVL9, USP31, KIAA1549, BSN, ARFGAP1, PCNT, RALGAPB, PKHD1, SREK1, UBA3, PNRC1, SLC9A9, PDILT, OR10G3, RETSAT, XIRP1, ADAM2, GTPBP4, REX1BD, PTPRB, DYSF, ADAM29, PAX6, NKD2, CYP2E1, RSPH1, LOC102724197, MS4A18, VGLL4, RAB11FIP1, STC1, TMPRSS6, ITGB4, PRSS12, SLC25A21, FGFR3, DNAH6, TESK2, RECK, TM6SF2, ADAMTSL4, NEK10, GJB3, PLP2, ARHGAP1, SAMD4A, TMCC2, C5orf52, ARSD, USP21, LRRC25, CDKAL1, LRG1, FAM184B, HMCN1, ITGAL, FAM114A1, ATP11A, FAM180A, PSMB8, CAMSAP2, KLHL31, PLCE1, DHX30, ACAD10, IQCE, MAP3K21, SVOPL, TNFSF11, OBSCN, BAG5, RNASEH2B, ABCC2, BAIAP3, FAM20C, NR1H2, HBS1L, TTC22, DTX4, ITPR3, SNX29, UBE4B, ABCA12, TBX20, DIS3, OR6C2, DAO, ZNF701, CHST4, ERBB3, EVPL, PRMT7, SDHB, B4GALT6, TCF20, QRICH2, ZNF880, HS6ST1, MAN2B2, RMND1, TMTC4, SLC45A1, PARP6, KIRREL1, VKORC1, MUC4, ZNF747, APAF1, LRRC14B, CSMD3, HSPA4, GLI2, SUGT1, ZFYVE16, ACP2, HERPUD2, COL23A1, RPN1, SCCPDH, ABHD15, PICALM, DHX36, FSD2, ACSM2B, ATP4A, NHSL3, NPR3, TMEM253, MAST2, TCERG1L, GPR21, ARAP3, MED1, CFAP251, TESK1, COQ6, FREM3, TTC23L, PCDHGA10, PRR23B, CFAP69, HLA-DRB1, TENM2, SH3PXD2A, CALCA, POP1, RBM6, METTL13, NME8, GLDC, MFAP1, CCDC175, NRG1, ETV7, CYP39A1, RUBCN, NLRX1, SGSM1, TRPV1, MOGAT2, ARGLU1, SPRING1, ILF3, BNC1, NFXL1, FERRY3, RLF, SPOCK3, SRCAP, TPP2, KRTAP9-1, OR8B4, GHR, SLC7A3, SNRNP200, MRPS5, TRIB2, PRIM1, NOD2, SVEP1, PIH1D1, MBD6, CRLF3, DRC1, CDK5RAP3, PKD1L1, NT5DC4, DBNL, AATF, ACADL, FOLH1, METTL17, WDR6, BRF1, NEB, METTL8, ADGRF5, ADGRB1, ATP10A, C1QTNF5, ZC3H12A, NFE2L3, CCN2, SPINK4, MFN1, OR5D18, TBCC, KHK, GCNT1, BUD13, UGDH, KRT86, FOXO6, MIP, TULP4, LMX1B, MIA3, FANCI, SETDB1, UBR4, TTC27, ALDOC, MAP1S, HK3, ECHDC2, ABCD4, EGLN3, TYRP1, SPDL1, LPP, COL18A1, ATP11C, EVI2A, ITGAV, LOXHD1, OTOP3, MED13, NUP188, SACK1C, CCDC80, BCAR1, EDEM1, TG, CLOCK, ALG10B, GPR3, OR5H1, FN3KRP, PDK4, ZNF100, ZFHX3, CRB2, ACO1, CALHM2, RALGAPA1, TGM6, CR2, KIFC1, TYRO3, LPIN2, ACOXL, EFCC1, PRRT1B, AKAP8, ISYNA1, CEP162, LHX5, NHP2, PITPNM2, TRIM66, POGLUT1, TTN, FARSA, SI, TGFB3, XPO6, TAS1R3, YLPM1, TMEM221, CFAP299, SH3KBP1, FOXS1, CD36, TSC2, CIDEB, BECN2, EN1, BCHE, BMPER, ANKLE1, PRORP, SMO, NR1I3, CMYA5, MCM10, NRCAM, FHIP2B, CREB3, APC2, TAF7, C15orf40, BNC2, METTL24, ZNF154, KMT2C, POLD1, KRT14, CCDC180, SLC37A4, XDH, IRX1, LAMA5, DIAPH3, PKD2, TRIM23, C10orf71, AMPD2, SOBP, ACKR1, GOLGA5, PLEC, TSC22D1, OR6C68, WDFY3, PTPRQ, PMM2, SRRM4, PRDM9, P2RX1, ATP5PD, HMGB1, SLITRK6, PHKG1, IMP3, USP13, KRTAP10-12, ZNF234, CEP290, PADI3, TEX264, LAMB1, EIF3A, SAXO4, DAB2IP, SYT13, ZBTB22, CABIN1, KIF26A, ATRNL1, STX2, LINGO4, EVPLL, FDX2, FMO4, FAT1, DYNC2H1, PPA1, DCP1A, OR1N1, DNAH10, CNTNAP3, SPATA7, OR8B8, STXBP2, DSTYK, DYNC2LI1, XYLT1, ZNF782, MAP3K5, SPRY1, UNC45B, NIBAN1, DENND2B, BAZ2A, DAND5, TTI1, WDR90, RRS1, CLTCL1, RIMBP2, DNASE1L2, USP45, BAZ1B, PRMT2IP, ADGRE5, ACSM5, FBN2, AIFM3, CENPB, AGER, KDR, NLGN1, CYP4B1, PCSK4, PIWIL2, DOK2, DNPEP, CCDC66, AJAP1, ACCSL, ZNF318, PI4KA, CABLES2, BLVRA, HLA-DRB5, UTP20, SAMD9, ACE, LMOD3, BCR, ZNF77, ASIC5, ZMYND12, ZSWIM5, GLTP, BIN3, AARS1, POLK, LAMB3, PABPC3, LTBP3, MYO6, SPRN, DIS3L, ANO9, OR8I2, KRT74, PRRC2A, DAAM2, CACNA1H, PIWIL3, CARD9, FRAS1, PDIA4, F2RL2, LRIG2, RET, HELZ2, SLC39A9, PFKM, UBE2D4, EEF2K, CANX, PLEKHG3, CFTR, PRSS36, LRFN4, HOXC12, ITIH5, HOMER2, TMEM88, HIC1, IGFBPL1, KIAA2013, PCK2, SORT1, CSTF3, ZSCAN1, MACF1, SPATA24, GPD1, EPB41L1, ALKBH2, KANSL1L, NPIPA5, BCAM, UTP15, MTX1, MLF1, HOXD12, ZNF311, RFX7, P3H2, UAP1, NAGPA, TEKT1, UBN2, ARHGAP32, KYAT3, PRODH2, SMYD3, IFI44L, UNC45A, PMP2, COL12A1, PYROXD2, GPR61, DNAH17, PXDN, TCERG1, CCPG1, MTHFR, TRPM1, TCEA2, ALX1, MARCHF8, BTRC, ACLY, EPHA6, UNC13D, SPATA31G1, ATXN3, ANGPTL7, TRIM59, TTLL12, CAV3, MYBBP1A, MAST4, LRRC41, OR1K1, HYI, PTPRO, CTRC, CPA5, TCF25, UBE4A, KRTAP10-1, SPTB, SORCS3, TLR3, TRMT10C, GPBP1L1, LRRIQ1, ARHGEF40, NID2, MTBP, OR51D1, SLC35A4, CNTRL, SYDE1, IP6K2, TPPP2, SNX1, COL5A2, SQLE, RUNX1, PDSS1, ITGB2, ANO7, NHSL1, SLC52A1, AKAP9, OTOGL, ACSF3, ABCA13, WDR7, OR10R2, TBL1Y, ABHD17A, RPP25, HEY1, DENND2A, CWF19L2, NOD1, PDGFRL, ACADM, ZNF140, WASHC2C, ZNF652, TLK1, IGFN1, PCDHGA5, NAA35, NBR1, RTN4RL2, KRT71, ZFAND4, VPS16, CCNL1, ADGRE2, NOTCH3, HINFP, ARHGAP10, CC2D2B, RSPH6A, TUB, VARS2, LMF2, BRI3BP, BORA, SPNS2, ADNP2, OR4K2, SUSD1, DGKZ, HLA-DQB2, SLC49A3, BAG3, BFSP1, ARID1B, TRIM50, PANK3, MS4A13, MYO18B, PDE11A, CNOT12, LATS2, RSRC1, BTBD6, OCM2, CCDC33, C1QBP, ROS1, PABIR1, EPHA10, BLTP2, LCE2A, ADGRG4, LENG8, TRPC6, THEM6, BDH1, PKHD1L1, TBC1D2B, MOAP1, STARD6, ZFPL1, DLG1, CRYL1, SHQ1, MMRN1, IMPACT, DYNC2I2, MDFIC, WDR33, MAPKAPK5, NR0B2, ROCK2, MEGF8, MCOLN2, ACTL6A, PMS2, NDUFB5, NCOR2, CA13, PCSK5, KCNS1, CACNA1A, FKBP8, SLC35H1, ZC3H18, PLA2G6, TOP2A, DGKH, DNAAF8, TMEM59, OR6C3, TDRD12, PHIP, ABCB11, TPM3, GLT8D2, PGAM5, SULF2, PIPOX, CRYZ, CDK18, CYP4A22, GATAD2A, E2F3, TCF7, VSTM4, POC5, DISP1, ADGRA2, CFAP61, GTF2IRD1, CRIP3, SLC17A2, C4orf50, CD2BP2, C5, LRRC66, C1orf198, SP140, LTF, PROSER1, RTN4, IRAK4, NID1, GPN2, POLG, MYCBP2, OR6C1, OR10G4, DPP3, RSKR, SENP1, PHLDB2, IDNK, ST7L, BRPF1, ITGAD, NPNT, CNBD2, ANO2, ZFHX2, DAPL1, ZNF382, EPS8, GPR17, TERF2, IFT172, CCDC74A, R3HDM4, MUC20, ABHD1, PLIN4, GCAT, MAN2C1, TOM1, CSMD2, PLD3, COL27A1, SPMAP2, PDLIM3, FAM13A, GZMM, FAM53A, PRUNE2, ZYX, SKOR1, MEPE, NEMP1, KIAA1614, GEMIN5, METTL27, PASK, AIRE, USP8, PHC1, POR, H6PD, FAHD2B, SLC12A3, MLPH, IGF2R, SHC2, STX3, SUN1, QARS1, NDE1, SLC19A1, RNF40, ALMS1, LEFTY2, ZIC2, H2AC16, RMND5B, MYH7B, TRPM4, CLEC16A, SLC46A2, C9orf40, ONECUT1, CADM4, PLCB4, DNAH2, EFCAB6, GPN1, PLEKHM1, TLE2, ZNF135, CYP4V2, NARS2, PPP4R3A, NCOA3, KRT31, ARHGEF3, IL38, C2CD4C, CCDC198, SLC35E2B, CNTN5, IQSEC3, NR1D2, DGKA, NDOR1, SORCS2, LPA, NDST3, UCP2, MPHOSPH10, IL4I1, AP2A2, SLC22A16, PEAK1, RAD17, CIMIP6, CPNE1, SMC5, VANGL2, VRK1, ESAM, CACNA2D3, C18orf54, MICAL3, FAM151A, SPTBN4, SLX4, PCDH18, PPM1K, ARHGEF1, GAA, CATSPERB, DOK4, IQCF2, UBR1, USP42, SLC12A7, HSPB8, PDIA2, CDC5L, SFSWAP, PEX26, SMPD1, CFAP119, RGPD4, MYH4, KRT79, CHD2, ATP6V1G3, CCDC7, PYGM, LPXN, KPNA2, TECTB, SHPK, PTPRG, COL6A6, SLC17A9, PIF1, PIK3R5, ANKRD13A, FBLN2, TBC1D8, MIS18BP1, CYP2D6, ARHGAP23, MAK, KRT17, ESF1, ERMN, MRI1, OAS3, GPX5, YOD1, SYT7, KMT2E, STARD9, FUCA1, C1QTNF8, AKR1A1, STEAP3, CIC, KDM6B, LRRC3C, SCN4A, WDR24, FHL3, TTBK1, DNHD1, PMEL, HPS1, EPHX1, FGL1, ABCA9, ATP7B, TBC1D23, ZBTB20, BMP3, GRIN3B, OR11G2, ACCS, OR4F15, SVIL, TIE1, GPR158, NETO1, MRPL43, NUMB, PLCB3, KCNQ4, ISOC1, BCKDHA, HMMR, ATP8B1, FKBP15, MRGPRF, ADGRV1, SHANK1, MYPN, CYP4F22, CCDC88B, APLP2, DCHS1, TUBGCP2, RB1CC1, FHIP1B, NMRAL1, CES5A, COLEC12, AP4B1, GATAD1, USHBP1, CACNG5, ZNF470, REV3L, SOX8, DENND4B, HEATR4, ANK1, ACSBG1, FBRSL1, EPB41L2, PYCR2, ACADVL, RHOD, PHF10, MYCL, ANKIB1, RSF1, NWD2, MSS51, KIF19, EXD3, ENOX1, SLC44A2, ALKBH3, ETFB, ANK2, STUB1, INTS3, MEGF9, FBXW10, SYNPO2, NACA, FAM120A, SMUG1, PHF12, SAFB2, OR2T8, MYH3, C5orf22, POLR1C, GORASP1, EPC1, MARK3, CCNT1, MYNN, ACBD3, GPRASP1, SLC44A4, XKR6, DNAJC13, TSHZ3, CEP350, SLC6A20, TTC6, EEA1, RERE, HDAC9, PNISR, KRT34, CELSR3, CPB1, AKNA, FOXM1, DOCK6, TRIM45, CYP1B1, ZFHX4, SLC22A1, DOCK2, HPD, SIRAL2, DENND1B, AMY2B, SLC26A8, LGR5, ZNF646, NCF1, PIGU, BRD3, SIGLEC11, SF3B2, USP1, PUS7, KCNAB2, EVA1A, FAM149A, STOX1, RUNDC3A, DDX20, MYOM1, PC, PROKR1, AK2, PRSS56, GLIS2, MEGF6, LIPI, KCNC3, NEK1, FRZB, BARD1, RHBG, PSG6, CGN, CD248, RFX6, RCC1L, LAMA3, COL14A1, TGFB2, SFMBT2, LRIF1, NPR1, OSBP, NOC4L, PTPRZ1, ATP2C2, MYO1D, TSPOAP1, NUDT1, TIMP3, SLC23A2, DIDO1, NELL2, SNCAIP, MROH2A, PCDHB15, PHTF1, PRMT2, ADAM17, TAF2, CA5A, LYSMD3, HKDC1, ALK, RHPN2, ARNT2, ABCB5, ECEL1, KIF18B, DMRTA2, FAM149B1, APBA1, PLEKHG6, TSACC, PLK4, SPEN, RP1, LRRC56, ZXDA, HRNR, KIRREL2, OXTR, SPATA17, CIITA
Column: Table1.xlsx-Whole_filteredgenelist-Whole_filtered_gene_list_harboring_LoFs_and_deleterious_variants_n_1656

Genes (127): GCAT, GZMH, LRP1, SNAPC5, CLDN6, ALKBH3, SLC25A21, ABCA13, BCKDHA, CA5A, SDR42E1, BTBD9, ACADL, MAN2B2, LPA, ITPR3, PANK3, MIP, H6PD, COL27A1, ABCC2, FMO4, SASH1, POLR1C, MAP3K15, FGF22, SAPCD2, LINGO4, ZNF140, SLC12A7, IHH, CACNG5, SIRAL2, PKHD1L1, CACNA1H, SLC19A1, GLDC, COL10A1, ACADM, SLC7A3, TSC2, PHYH, ADAMTSL4, SCN4A, VANGL2, SLC31A2, SVOPL, SLC22A1, SMUG1, SLC7A4, ACTR5, AARS1, HKDC1, DNAH8, GPER1, SDR16C5, BRF1, STARD6, ATP13A1, AIRE, PYGM, SI, PMM2, ACSM5, ARSD, PIF1, CYP4F22, ANO2, CA13, ZP1, ADGRE2, GAA, F2RL2, ACTBL2, P4HA2, ECE2, CHRNG, TGM6, MMRN1, SMPD1, SBK2, NDST3, FBLN2, AK2, CYP4V2, NFE2L3, PCDHGA5, STEAP3, CTRC, HMCN1, NR1I3, LRRC14B, ABCB1, ABCA12, NR0B2, CRIP3, SLC26A1, MYH13, CYP24A1, CFTR, PEX26, SCLY, GANC, OCM2, ACTL6A, RUNX1, ABHD3, ABCA1, ACOXL, RET, MYH4, SLC22A16, LPO, KCNJ13, TESK2, TPM3, COL23A1, AMY2B, PKD1, GHR, CRYBG3, HS6ST1, NPHP4, SLC26A8, COL6A6, RPN1, SLC6A20
Column: Table1.xlsx-REVELsubset_genelist-High_REVEL_REVEL_score_0_7_subset_of_filtered_gene_list_harboring_most_deleterious_LoFs_and_deleterious_variants_n_127

Paper: PMC12331493
